Source: Rummagene, which extracts columns of genes from supplementary tables. Genes are given as human symbols even where the study used another organism, and not in the table's order.

Genes (9): RPL26, RPL27, RPL28, RPL29, RPL32, RPL34, RPL35, RPL36, RPL37
Column: SMO2-9999-0-s001.docx-8-Ligand

Paper: PMC13520753
